Paper: PMC11637388
Source: Rummagene, which extracts columns of genes from supplementary tables. Genes are given as human symbols even where the study used another organism, and not in the table's order.

Column: pbio.3002912.s013.xlsx-Sheet1-gene
Genes (134): SMC4, ADARB2, GNG8, COL4A5, SYT4, ARPC1B, FCGRT, P2RY12, GREM2, LAPTM5, BCAN, CRB2, SIX3, BIRC5, NXPH1, NEUROG2, MFNG, NUSAP1, RGS20, C1QB, MEGF10, C1QC, MAD2L1, MAF, SAMSN1, EOMES, NTRK2, ZFP36L1, LHX6, SMC2, FIBIN, MT3, FAM107A, S100A16, UBE2C, CIMAP3, CKS2, HES6, A2M, NEUROD2, C1QA, SCGN, TOP2A, BOC, SLA, SHROOM3, CDK1, RNASET2, CYBA, TBR1, SRGN, RBFOX1, TPX2, DLX5, PTN, KIF19, SCRG1, RGS10, SLC17A7, SYT7, CFAP126, NHLH1, PPP1R17, UBE2T, ISL1, TKTL1, DLL3, NEUROD4, DLL1, LIPG, NEFL, GADD45G, EDNRB, SP9, HMGB2, DLX1, ARX, PTTG1, BHLHE22, DLX6, SLC32A1, GATM, SPP1, LAMA4, SST, ZWINT, MOXD1, TSC22D4, ARPP21, NEUROG1, GAD1, NRN1, CENPF, COL4A6, NEUROD6, NRXN3, CACNA2D1, OLIG2, AIF1, HES1, ARHGDIB, TYROBP, MFAP4, GDPD2, TMEM132B, KLHL1, FKBP10, TTYH1, GATA3, NKX2-2, RGS16, EYA2, NUF2, NEFM, CKS1B, DLX2, GAD2, CENPU, MKI67, TREM2, SLITRK2, PBK, PLS3, TMEM158, S100B, PLP1, HAS2, RBFOX3, SLC1A3, PLXDC2, LHX9, VIM, SLC17A6, PMP2

Column: pbio.3002912.s014.xlsx-Sheet1-gene
Genes (90): SVIP, PFKM, PRMT5, TXN, PGK1, WDR48, TAX1BP1, GNL3, RAB21, SLC3A2, SOD1, HK2, ENO3, YARS1, GORASP2, IER3IP1, DYNLT1, GCK, PGAM2, MRPL51, SAR1B, SRPRB, TUG1, SEC31A, HSBP1, DCTN2, RIOK3, SRPRA, NARS1, RAN, ERP44, TMEM263, ATP5PO, EIF2S1, PGM3, GOLT1B, PSMB3, UQCR10, IARS1, MTCH1, CUEDC2, AMD1, HIKESHI, PKM, ATF4, OXSR1, HK3, FOXK2, CCT5, PRKCSH, ENO1, PLOD2, NOSIP, ENO2, YIPF5, HSPA9, ACTB, COPB1, FOXK1, HK1, HM13, CDC42EP4, AARS1, DNAJC10, SSR1, PFKP, ZRANB2, SRP14, EID1, NDUFA2, SH3GLB1, MYL6, CARS1, PFKFB4, DAP3, RARS2, DFFA, TPI1, ABCE1, TOP1, DCP1A, DDIT3, DNAJC3, RTF2, PFKL, PSMD10, PRDX2, COX4I1, IRF2BP2, POLDIP3
